Paper: PMC12873868
Source: Rummagene, which extracts columns of genes from supplementary tables. Genes are given as human symbols even where the study used another organism, and not in the table's order.

Column: ASJ-92-e13663.nxml-TABLE_1-Gene
Genes (7): DGAT1 NCAPG PLAG1 NT5E SCD SREBF1 FASN
